Source: Rummagene, which extracts columns of genes from supplementary tables. Genes are given as human symbols even where the study used another organism, and not in the table's order.

Genes (472): RAPSN, EVPL, CNPY2, ABI3BP, ACP5, CHRM2, PGM5, SLC39A12, PRTN3, C1QTNF3, P2RX6, GSTT2, CLEC11A, ENTPD3, ENPEP, ANKRD35, TMEM252, APOD, DPT, PI15, GPM6B, SLPI, SLC5A7, FAM167A, IGFBP3, RSPO3, ALDH1A1, LGR5, CLXN, CALN1, KCP, ACE, ELN, PCDHB9, TRIM63, SEMA3D, RNASEL, HTRA3, CALML4, RNF112, LY6H, CPXM1, NTNG1, GXYLT2, MEGF10, MRC1, PDK1, CTSF, KLF14, REPS2, SUSD2, ADHFE1, FABP3, PTPRR, FCGRT, PTPN20, NCAM2, DOK2, P2RY13, C1QTNF7, SLC16A4, FHIT, CBLN2, PROKR1, IGF1, CTNNA2, SLC47A1, MIA, COX4I2, SLITRK1, MLANA, CD38, POSTN, BEND5, TAFA2, NRGN, CLEC4D, P2RY12, SLC7A2, ADAMTS8, FXYD1, ADRA2C, EFNB3, TSPAN7, PCBD1, PTGDS, TLCD4, TRIL, POPDC3, SMPDL3B, TMEM42, HLF, GALR2, BMF, PNCK, IGFBP4, PRLR, AMIGO2, SCARA5, CILP2, SH3BGR, ALDH3A1, ECSCR, SERPING1, HFE, COMP, LVRN, HSPB2, TAFA5, BACE2, AGMO, NETO2, CPZ, IL17D, NRXN1, ADAMTS17, MS4A7, CLU, ASPN, RBPJL, YPEL1, COLQ, NOX4, ADAMTS2, TMEM86A, THSD7B, SERPIND1, PRRG3, CD200, FREM1, PCDHB11, CYB5R2, RSPO2, VSNL1, GAS6, SIGLEC1, SELENOP, PLB1, NAGLU, PDGFRL, CDKN1C, SCG2, EPHB1, CD180, CLSTN2, CARMIL3, STAB2, CLEC3B, MAMDC2, GPR146, OPLAH, GDF10, LHFPL1, SMOC2, SEMA3B, TULP1, ADGRE1, COXFA4L2, DBP, RFLNB, WFDC1, PTN, WFDC2, TMIGD3, IBSP, RAMP1, NEGR1, ENHO, SLC35F1, RAB27A, ATP6V0D2, TCP11L2, ADH1A, ATP8A1, B2M, SYT9, LBP, PVALB, NPTX1, ADAMTS15, GPHA2, GSTT1, RGSL1, PDZRN4, MAL2, CHODL, ACOT1, MYO5C, C2, BFSP1, CAPN3, ADAMTS16, SPTBN5, EXOC3L4, FGF14, ECM2, ATP12A, CCDC17, TMEM44, CRABP1, HEBP1, SLFN5, CYBRD1, LUM, KCNB1, ACKR4, VKORC1, LIMCH1, COL13A1, TLR7, EMID1, GRIK1, CDH19, UCMA, YPEL3, ASPA, FKBP7, KRT222, KY, HOGA1, MMP27, ACCS, ARSG, CST3, MEOX2, KCNE5, VSTM4, PTGER3, MTUS1, TENM4, COL9A3, ANGPTL1, ITIH5, KCNE4, BGLAP, ARFGEF3, MATN4, CP, SFRP2, AGTR1, PRSS35, AGT, FXYD6, DNAH1, TLR8, NR3C2, PRKN, VSTM2A, FGF1, LRRN4CL, FMO4, APBA2, SLC9A9, LGI4, C1QB, SSC5D, DPYD, EPM2A, DCHS2, STAB1, IZUMO4, NALCN, GLT8D2, ZFR2, SCUBE2, FNDC5, NELL1, SOHLH2, EDAR, SFRP4, ABCC9, ACP3, C1QA, POU6F1, SELENBP1, PODXL2, TLL1, MNMIP1, EGFL6, LGI2, FBXO40, PTPRB, FMO1, TCN2, OTOR, CNTN3, SORBS2, CAPN6, SLC67A1, DIPK1C, RXRG, TEK, TCEA3, GBP6, GASK1A, BCKDHA, FMO5, PINK1, PF4, G0S2, DMP1, WSCD2, GSTO2, SPACA1, PENK, F13A1, CHRDL1, ENPP5, CREB3L3, HK3, CNTFR, HOXD9, MMP9, CPB1, EPHX2, CDK15, SUGCT, KCNS1, MPST, MANSC1, ANGPTL4, CYS1, PAMR1, CPQ, C1QTNF2, RAD51AP2, B3GAT1, CD68, ITGBL1, CARD14, PODN, FUCA2, COL15A1, CD84, CDH4, EDNRB, TSPAN8, HVCN1, STEAP4, COL26A1, C4B, APPL2, PLTP, SLC16A14, CCL8, RTN2, TNMD, GARIN5A, PTX4, GALNT9, LPL, DCN, MME, CRISPLD1, ART3, MYLK, C2CD4A, SHISA3, C3, NREP, GABRA1, ARHGEF37, OLFML1, PLD5, HDAC11, HTRA1, CD93, CMBL, CDH26, BDH2, SMPDL3A, CARTPT, PYROXD2, ADD2, C1QC, TINAG, HR, TIMP4, MACROD1, SLC1A3, CPXM2, CLDN1, LMTK1, APOE, RASGRF1, TSPAN32, CMYA5, HOXA2, PDGFD, LDB2, RARRES2, ROBO2, SCML4, HMGCS2, CACNB4, LRRTM1, ISLR2, OIT3, LRRC4, ARHGAP20, FLYWCH2, ALOXE3, ALDOC, DMPK, AOAH, HPGDS, CFH, PLVAP, PLA2G5, MDK, C8G, NECAB2, ADRA1A, ANGPT2, KCNT1, ARL11, COL14A1, TMEM178A, GFRA2, UNC93A, PLPPR3, PDE9A, TREM2, IGFALS, XPNPEP2, CD34, CYB561, KCNJ8, GFRA1, NPL, LRRN3, EPYC, SLC36A2, SYNM, TSACC, PAQR6, FAM43A, FBLN7, ENTPD2, OGN, CXCL12, HCFC1R1, RALYL, ALDH1A2, KCNQ4, MAOB, FAP, TMEM202, ISLR, IP6K3, AKNAD1, CAMK1G, NTRK2, ANGPT1, MFAP2, NCALD, WNT16, BMP15, SPEF2, MFAP4, CYGB, KLHL24, DEPTOR, COL9A2, IL18, HEYL, DIO2, CILP, SYNGR1, PLXDC1, HSD11B1, GPX3
Column: ART-75-2148-s005.xlsx-Venn_Diagram_Lists-Unnamed_14; ART-75-2148-s005.xlsx-Venn_Diagram_Lists-Unnamed_118

Genes (162): ACSS3, TMTC1, ABI3BP, MATN2, CYP7B1, NARF, MME, MYLK, PARP14, NDNF, ANGPT1, MAMSTR, NCAM2, ALDH1L1, POSTN, XPNPEP2, COXFA4L2, PCSK5, IRX1, NID2, ALDOC, CXCL12, PDGFRA, CCDC3, FBN2, AOC3, KCNJ8, ROR1, MAFB, PRR16, TMEM35A, KERA, LGR5, CAMK4, KCP, TNNT3, KCTD14, NPAS2, CLEC11A, FOXRED2, ADGRD1, MST1R, DLG2, COL9A2, BMP15, P2RX6, CP, RAB3IL1, MFAP2, ITIH5, EFEMP1, BMP2, FBLN1, EEPD1, NNMT, FZD9, REPS2, MYBPC1, STAT1, KLF15, RIPOR3, ACTC1, FMO1, ABCA9, CPXM1, ADAMTS2, MMP13, TOR3A, PARP10, FNDC1, MDK, TIPE3, RTN4RL2, ITM2A, OPLAH, SCN7A, ATP12A, OGN, GBP7, EPYC, CFH, MMP3, NMI, FHOD3, C1QTNF3, TM7SF2, FXYD6, PPP1R3B, HTRA3, ACOT1, CHL1, F13A1, SLC9A9, APLN, OLFML1, SP100, COL3A1, MEGF6, PCSK9, MUSK, OLFML3, HPGD, CMPK2, SLC1A3, ITGBL1, GULP1, TENM4, HOXA1, ZBP1, GSTT1, OPCML, SEMA3D, TMEM26, PLEKHG4, GDF10, SLC16A2, MFAP5, CPZ, RNF144A, NUGGC, SHISA2, PLAC8, AGTR1, SESN3, NFASC, PNMA8B, SEPTIN4, PTGFR, COL23A1, SLC27A6, GAS7, CPXM2, MMP9, BMX, UBA7, AGRN, GGT5, PGM5, COL24A1, MEGF10, RSAD2, TNNT1, TRIM21, RASSF4, SHANK1, TBX4, MAB21L2, YPEL1, SEMA5A, DHX58, TRIM25, SPARCL1, C2, CAPN6, PI16, RASL11B, PLSCR2, SLPI, IFITM1, CMYA5, BMP3, CDKN1C
Column: ART-75-2148-s005.xlsx-Venn_Diagram_Lists-Unnamed_16

Genes (84): PTGDR, GALNT9, COL26A1, LPL, MEOX2, SCG2, PI15, EFCAB7, NREP, SCARA5, PPARGC1A, LBP, GRIK1, PTGER3, G0S2, AGTR2, ENTPD2, IGFBP3, ACE, ATP1B2, SERPING1, SHISA3, SELENOP, STEAP4, HP, MAOB, SUSD2, ABCC9, TEK, ZFP14, VSTM2A, WNT16, C4B, HOXD9, CHODL, TMEM44, EGFL6, PENK, DPT, OTOR, CLU, GPX3, MATN4, LGI2, CLEC14A, ENTPD3, FXYD1, BMF, ENPEP, NTRK2, ART3, SYNM, BEND5, TMEM252, C1QTNF7, GASK1A, KCNE4, MYH8, EMB, LHX8, MGST1, LDB2, TSPAN8, RBPJL, APOE, SFRP1, ANGPTL1, SLC7A2, COL28A1, PPP1R3C, ADAMTS15, AVPR1A, RSPO3, FAM43A, FZD4, C3, COL14A1, ALPL, PDE11A, EMID1, OSR2, CHRDL1, CTNNA2, TMEM178A
Column: ART-75-2148-s005.xlsx-Venn_Diagram_Lists-Unnamed_18

Genes (79): RAMP2, PCDHB9, HLF, HOXD8, SELENBP1, DCHS2, TMEM86A, EPAS1, COMP, RERG, NRGN, PROKR1, AGT, VEGFD, CHST8, NRTN, IBSP, CLEC3B, IGFALS, HOXA2, CALN1, DPYD, ELN, APOC1, GAS1, SNTG2, RAPSN, LGI4, MYH1, ANGPTL4, SMPD3, RTN2, EDNRB, PPARG, DEPTOR, RALYL, SLC47A1, TRIL, RAMP1, CLDN1, LRRN3, ROBO2, SFRP2, KCNT1, SLFN5, RSPO2, RARRES2, ACTN3, DLK1, SLC35F1, PTGDS, PLVAP, EDN1, FAM167A, HMGCS2, PRLR, CDH13, ARHGAP20, CFB, PTN, NRXN1, TSPAN32, SNCAIP, PODXL2, AMIGO2, BDH2, LVRN, SFRP4, ADH1A, NPNT, LRRN4CL, TRPM3, CEBPA, PDZRN4, BGLAP, TSPAN7, ADHFE1, KLHL29, DRAXIN
Column: ART-75-2148-s005.xlsx-Venn_Diagram_Lists-Unnamed_20

Genes (64): SCN3A, OLFM2, RGS17, SLCO4A1, FGD3, HMGA1, LGR6, MCF2L, PCDH20, LRATD1, MFAP3L, HBEGF, ARHGAP36, GJB4, FIBCD1, LAMC3, ZDHHC2, GREM2, NOG, NRIP3, RASGRP3, RBFOX1, HMGA2, SLC6A15, LRRC4C, INHBA, GJB3, RTN4RL1, WNT2, TSPAN2, ANXA8, PPBP, AHRR, DIO2, CMKLR2, SEMA4F, ANO1, CD207, NIPAL4, NES, NPTX1, SERPINE1, ITGB6, ELOVL7, FAM181B, RAP1GAP2, LINGO2, SERPINB2, NOTUM, PCP4L1, RIPK2, ALDH1A3, SEMA7A, DYNAP, C5AR1, KLRG2, CHRNA1, EREG, NGF, KCNF1, TNFRSF11B, CDH6, ABLIM3, TINAGL1
Column: ART-75-2148-s005.xlsx-Venn_Diagram_Lists-Unnamed_22

Genes (14): SLC20A1, SFN, CRCT1, CXCR6, PKP2, ANKRD1, GPRC5A, COCH, PTGS2, LRRC8D, ENPP1, PKP1, LEPR, NIPAL1
Column: ART-75-2148-s005.xlsx-Venn_Diagram_Lists-Unnamed_24

Genes (42): PILRA, SERINC2, ERFE, CLEC4E, LTBP1, PRRG4, AMPH, PTPRN, PRKG2, KCNK2, GJB2, SPON1, KIT, AQP5, PLAG1, IFI44, CYBB, LIPG, TEAD4, MYH11, MASP1, SLCO2B1, GLIPR1, CD274, CX3CR1, MSX2, SEMA3E, CLEC5A, KCNJ15, MX1, SLAMF9, IL18RAP, ITGAL, CRLF1, RAB3B, SPP1, GPR183, GPR84, KLC3, FGFBP3, VIP, PDGFC
Column: ART-75-2148-s005.xlsx-Venn_Diagram_Lists-Unnamed_26

Genes (157): ALDH1A3, SMAD6, GABRG3, GJA4, SMAD7, DUSP14, RIPK2, FILIP1L, PXYLP1, WNT11, ACSBG1, DUSP8, RASGRP3, NPNT, HOXC13, CD2, CYP1A1, POLR3G, PPP1R16B, SP7, CCBE1, RGS4, LAMB3, MZB1, SSTR2, DUSP2, DYRK3, ROBO3, STC1, FABP7, RAB39B, GRPR, SLC9A2, AHRR, DNMT3L, CRIM1, TNN, TCF7, BMPR1B, HEY1, HMGA2, PRR9, KCNG1, ANGPTL2, CAVIN2, WNT4, COBLL1, RCC1, FGFR3, ABLIM3, PARM1, CD19, LHFPL4, EDN1, CCN2, SELP, LURAP1L, PCDH20, SLC13A5, TSLP, HERC3, ADGRG1, EOMES, KCNK10, SYT13, RND1, FAM181B, RBM38, GRIN3A, KCNF1, KCNK12, HBEGF, GREM2, MAFF, RASL11A, PANX3, LRATD1, IL19, NRCAM, KCNS3, GIMAP4, ADRB3, KCNH1, TIMP3, ESD, PEG10, SLCO4A1, RARRES1, CLSPN, SLC6A15, FGD3, HMGA1, IKZF2, GRIK3, MYO18B, MICALL1, MYOCD, GLI1, ALPL, S100A3, ITGB6, RTN4RL1, IL31RA, GDF15, DRAXIN, CHRNA1, PFAS, OLFM2, EREG, ERRFI1, IL20RA, IL1B, GZMM, PTCH1, ASPRV1, EGR4, RASSF6, IL11, CHST8, TNK2, ATOH8, LRRC4C, CTSW, FIBCD1, PRSS22, MUC13, CYP26B1, RET, CDH6, NTF3, ANKK1, LRP2, DLX2, RAPH1, EFNA3, CDH22, ATP2B4, HEY2, ABHD15, RBFOX1, CTNND2, NOG, SYT14, SMPD3, SMAD9, ADAT1, DNER, UNC5B, LEF1, ELOVL7, IL22, PTX3, TMTC2, ONECUT2, MFAP3L, SACS, ANO1
Column: ART-75-2148-s005.xlsx-Venn_Diagram_Lists-Unnamed_28

Genes (114): GJB4, INHBB, CHN1, LEPR, TNFRSF11B, STEAP1, CXCL2, SFN, CHST1, PIDD1, CENPF, SERPINB2, NGF, UBE2C, SEMA4F, FOSL1, ESPL1, NOTUM, PTPRN, DYNAP, PHLDA1, NDC1, PLA2G4F, HHIP, COLEC10, AVIL, MYH3, CAV1, THSD4, CCN1, CD44, PCOLCE2, TUBA8, CRLF1, ORC1, ARHGAP11A, DUSP9, KIF18B, DDIAS, BAALC, CXCL5, TIMP1, GDNF, TRIM36, NAV2, ASIC3, PCP4L1, SLC4A8, SLCO5A1, INHBA, MYBL2, WNT2, CCNF, PTGS2, CIT, COCH, NDST3, PPBP, PRC1, CXCL1, PNMA2, GJB3, CFAP69, PKP1, ENPP1, PLAUR, ANLN, LAMC3, RRM2, CNN1, NRIP3, CDSN, VGF, JUNB, DUSP1, SHANK2, DLK2, SULT4A1, RGS16, AURKA, E2F7, CEP55, PLXNC1, CASP14, CXCR6, SLC6A17, CD79B, SERPINE1, FMN2, DIAPH3, SOX7, CNGB1, POLQ, AUNIP, EVA1A, EME1, PRG4, RGS17, OLR1, PRR11, SBSN, LGR6, NQO1, IER3, FOXM1, SLCO2A1, CD79A, CDC20, POP1, INKA2, MYBL1, AREG, IL33R, GTSE1
Column: ART-75-2148-s005.xlsx-Venn_Diagram_Lists-Unnamed_30

Genes (241): BIRC5, RANGAP1, FGR, RAB11FIP1, FANCB, SKA1, PCDH11X, IL2RG, DNPH1, MELK, GJB5, CCNB2, TMEM132E, IKZF3, CDCA8, HAS2, ST8SIA1, CDCA3, CCRL2, LIG1, CHEK1, SPP1, NCAPG, CCR6, ALG8, DLGAP5, HSPA1B, BCAT1, TPX2, GIMAP1, TNFSF9, OIP5, KIT, CDCA2, DEPDC1B, IQGAP3, SCD, IER2, VDR, ACAN, SLIT1, LTB, TNF, HRH1, ARTN, BUB1B, CKAP2, MCM5, SPDL1, XRCC2, LAMA1, CKAP2L, LTBP1, BMP7, PIMREG, CD7, CD244, ZWILCH, SMC2, IL18RAP, MS4A1, ACTC1, SPNS3, SLC35G2, PRKG2, TNFRSF13C, HIRIP3, H1-5, H1-1, SGO1, CRCT1, NDC80, SAPCD2, BUB1, NCAPH, FCMR, KIF15, CD8A, CDC6, ST8SIA6, GRK3, RAD51, HELLS, DUSP5, KNTC1, MEFV, CDC7, KNSTRN, ARL5C, PIM1, EGR1, TSPAN33, TTK, IL22RA2, NFKBIZ, KIF23, SHCBP1, CSRNP1, STYK1, ERCC6L, IL1RN, NCAPG2, FOSB, CHD7, SACK1D, PLA2G2D, CDC45, XKR5, STIL, CHTF18, CENPE, SCIMP, CENPI, ITGAL, PARVG, KCNQ5, POLE, SNX20, TAGAP, LRP8, NR1I4, CAV2, SFTPA1, FFAR2, BRIP1, CXCL14, TROAP, HASPIN, KIF4A, EXO1, DEPDC1, KIF2C, CDC25C, WDHD1, SPC24, HMMR, HSPA1A, INCENP, PTAFR, CTRC, SLC20A1, DBF4, SPAG5, ICOSLG, FANCD2, TK1, ADGRG5, KIF20B, PPFIA3, CHAF1A, SEMA3E, PBK, EHF, UHRF1, STBD1, NEK2, TNFAIP3, KIF14, TICRR, TTC9, CX3CR1, PIF1, LOXL4, KIF5C, CCNA2, GADD45G, TREML4, CROCC2, IL6, ATF3, TMEM88, DNA2, GREM1, MKI67, LY6D, RAD54B, MCTP2, NUF2, KNL1, FOS, MARCHF1, PRDM1, TRIM7, KIF20A, CXADR, CACNG8, COL2A1, BARD1, PKMYT1, AURKB, ASPM, JAKMIP2, TMEM132C, ASF1B, LRR1, LRRC8E, ECT2, SOSTDC1, CDCA5, E2F8, CCNB1, MTFR2, MNS1, OSM, TACC3, ARHGEF39, TNIP3, MMS22L, GPR18, RAD54L, PILRA, ZBTB40, POU2AF1, KIF22, ANKLE1, MCM10, CXCR4, KLRD1, SLC5A5, KCNA3, LIPG, RACGAP1, H1-4, CENPA, CTLA4, NOD2, FIGNL1, SKA3, PLK1, KIF11, GEN1, KLF8, NFKBID, DCSTAMP, SATB2, ZFP36, H2AC8, SYK, IRF4, CCR1, PARPBP
Column: ART-75-2148-s005.xlsx-Venn_Diagram_Lists-Unnamed_32

Genes (400): ALOX5, PPFIBP2, RETREG1, COL25A1, ACOD1, CCR5, FCGR2B, ERAP1, PCSK9, ARRDC2, CLEC1A, TNR, MPEG1, IRGM, KCNK13, LGALS9, PDE7B, PSMB10, FCGR1A, COL3A1, TMEM229B, GPR84, MST1R, AOC3, ALDH1L1, GALNT15, PARP14, USP18, ISG20, LGI3, CIART, IFIH1, OAS2, CHL1, LMCD1, MS4A4A, DTX3L, CD33, PER3, MSMO1, OSR2, PARP9, DAPK2, NID2, ADAR, PARP10, SPATS2L, RASL11B, ITGA10, CAMSAP3, NFE2, GPRC5C, EEPD1, PLS1, NARF, DLG2, MATN2, FBXL22, ACSS3, PCDHA9, ABAT, COL8A2, WDR27, FBLN1, BHLHE41, LIX1, ENPP2, SMIM1, CCDC42, SLC25A35, AASS, GULP1, MS4A14, IFITM1, KIF9, FABP5, THBS2, MAFB, TLR2, WFDC12, TEX12, AGRN, TMEM106A, CHRNA7, FZD9, SLC26A7, IFITM3, ADGRL3, ADAM23, SP100, CDHR3, UTP14C, MXRA8, ITGA2, KCNJ2, CHADL, CLEC4E, FAM180A, ANO4, TTC22, KNG1, STARD4, PCDHB4, ITGB3, NPAS2, TGM5, TPMT, MEGF6, P2RX5, TMEM191C, GAS7, GAL3ST1, PLEKHA6, CAMK4, MEST, FDFT1, PDLIM2, ABCA9, GRIN1, GBP7, GBP5, MAMSTR, GPR34, PSMB8, CLEC14A, RTP4, PARP12, MGP, APOF, ZBP1, BSN, PTCHD1, BMP2, IRF9, SPOCK2, PIK3AP1, NAMPT, SESN3, PCDHGA6, RNF213, TBXAS1, AQP2, OLFML3, OASL, FHOD3, SLC16A2, PDP1, GSC, RSAD2, FGF21, SMARCA1, SRPX, C3AR1, PROM1, PYCARD, HACL1, IL18BP, IRX1, ABCC6, RNF144A, PPP1R3B, CXCL9, DPP7, XKR4, RAPGEF5, APOBEC1, HID1, SPON1, GUCA1A, SCN7A, COL16A1, SGSM2, HMCN1, SLAMF9, NAPRT, MYLIP, DHX58, MMP13, CLEC6A, KLF11, MX1, SHISA2, SHANK1, HOPX, PDE1C, CDH8, SLC40A1, PCDHB7, CHRD, MYH15, AGTR2, NLRC5, TMCO4, PLAC1, TMTC1, ITGB4, MORC1, PIWIL4, GBP2, OMD, MLKL, RAB3IL1, VWA3B, KIF19, CMPK2, MUSK, IFIT3, SLC27A6, MMP3, GBP3, TRIM5, GNA14, KISS1R, COL28A1, CNGB3, SLCO2B1, ITM2B, UBE2L6, EXOC3L2, YPEL2, CREBRF, GRM7, DCST2, LMO4, GRN, SAMD9L, OLFM3, IRF7, SBSPON, HMGCS1, ITGA8, SPHK1, TLR3, P2RX2, PPARGC1A, IFITM10, FBXO36, DNM3, MYO1E, PCDHB5, INSIG1, ADAMTS18, ISG15, TM7SF2, KERA, SLC2A4, CSAD, DDO, CYBB, VIP, BNIP3, CRABP2, TACR1, CNTNAP2, CPN2, CALHM6, IFIT2, TRIM25, CASP12, KIF13B, CCDC3, BST2, REC8, MYO7A, CYP7B1, IFIT1, PIK3CG, SERPINB9, GPRASP2, KLF15, PMP22, TNFSF10, DOC2B, LZTS1, PYGM, BTK, GAMT, LGALS3BP, COL11A1, CERKL, PHYH, PALMD, MAB21L2, STAT1, RIN2, TMEM205, OOEP, METTL27, CLDN2, CAMK2A, NMI, OAS3, NECAB1, PHACTR1, TOR3A, LY6E, RTL3, TFR2, ADAM33, SEMA5A, STAT2, RASSF4, PCSK5, SPRN, GRINA, RIGI, GGT5, BMP4, RBP1, A4GALT, CTSO, SP110, SORL1, SLC11A1, NUGGC, DCLK3, PLSCR4, UBA7, KLHL13, KRT15, CHN2, IL17RD, NAGA, ENTPD1, CCPG1, PORCN, KANK4, IFI35, PLA2G3, PCDHB8, GBGT1, PTGDR, PLEKHA4, C1QTNF1, KCNG4, FRMPD1, FBN2, CX3CR1, C1QTNF4, COL1A2, TRIM29, TAP1, C5AR2, IL33, HERC6, SLC16A9, ASPG, TOX, XAF1, SFRP1, PYCR1, APOL6, PDLIM3, SLC6A2, SPARCL1, PCED1B, MISP, SEPTIN4, EPHA3, PLIN4, EPHA5, DDX60, LPIN1, CD163, CCDC85A, CTSK, THRSP, HSF4, SLC25A23, GPR88, ITM2A, FGFR4, ALDH3B1, LY9, PGAM2, FNDC1, CXCL10, NFASC, HPGD, TIPE3, SCRN1, PHYHIP, EIF2AK2, GADD45A, ZC3HAV1, PPEF1, MOCOS, PLSCR2, TMEM204, IFI44, NRBP2, CADPS2, SYNGR4, WFIKKN2, LNX1, AQP1, TRIM21, ZKSCAN4, TAPBP, FMO3
Column: ART-75-2148-s005.xlsx-Venn_Diagram_Lists-Unnamed_34

Genes (344): MANSC1, ADAMTS16, HTRA3, ENHO, ADAMTS15, ACKR4, NALCN, LPL, CPZ, KCNE4, NEGR1, EPM2A, CLU, GAS6, TULP1, FCGRT, CDKN1C, AOAH, TLR8, EMID1, SLC35F1, ARL11, ENPEP, ADHFE1, CLDN1, FABP3, FAM43A, DPT, TENM4, BFSP1, CRISPLD1, HOGA1, CPXM2, WFDC1, COXFA4L2, P2RX6, EDAR, RAPSN, RALYL, PLA2G5, ACCS, IGF1, MAMDC2, LBP, LDB2, ASPN, MMP9, AGMO, MYLK, APOE, SLC1A3, ENPP5, PRSS35, RFLNB, SLC16A4, CHRM2, RARRES2, FGF1, PDE9A, CMBL, PENK, TRIM63, ASPA, SYNGR1, ANGPTL1, PLB1, CNTN3, PLD5, GABRA1, SEMA3D, YPEL3, HLF, GRIK1, SYNM, GDF10, EPYC, ROBO2, HVCN1, NELL1, RXRG, DBP, ATP12A, CD38, C1QTNF7, MDK, IP6K3, C2, POSTN, C1QB, IGFBP4, CD93, MFAP2, CARTPT, KCP, C4B, COL14A1, SMOC2, MLANA, PI15, CD34, SHISA3, LGR5, GPM6B, ECSCR, CTSF, ZFR2, CILP, FXYD6, ADH1A, CYB5R2, ARSG, MFAP4, HSD11B1, PVALB, C3, CILP2, G0S2, HR, C1QA, RSPO3, ANGPT1, LUM, SUSD2, PLXDC1, SCML4, RAD51AP2, STEAP4, PODXL2, NCAM2, DNAH1, TCP11L2, RNASEL, PNCK, CYGB, ECM2, ALDH1A1, ISLR, SLC7A2, DMPK, ALDOC, LRRN4CL, AGTR1, PCDHB9, GALR2, CTNNA2, MATN4, NTRK2, BEND5, BMF, P2RY12, IZUMO4, CALML4, XPNPEP2, CD180, ADAMTS17, GSTT2, P2RY13, DMP1, TMEM252, TCEA3, EPHB1, CHODL, FGF14, CLXN, FMO1, RASGRF1, MTUS1, DPYD, SCG2, SSC5D, AMIGO2, NAGLU, CMYA5, NREP, SELENOP, CREB3L3, EGFL6, GALNT9, ADAMTS8, SLPI, PCBD1, TRIL, UCMA, PTGER3, PAQR6, LMTK1, WFDC2, IGFBP3, CP, CD84, CAPN6, MYO5C, SORBS2, REPS2, SLC5A7, CD200, KCNS1, GASK1A, CHRDL1, NCALD, SLC9A9, APPL2, CLEC11A, SMPDL3B, CPQ, VSTM2A, TLR7, PYROXD2, ITIH5, IGFALS, SERPING1, TEK, OGN, CFH, CD68, ART3, SLFN5, PRLR, DCN, ATP6V0D2, THSD7B, VSTM4, MEOX2, HFE, ADAMTS2, GPHA2, LHFPL1, CDK15, MRC1, PTN, MIA, VSNL1, EVPL, SLC67A1, F13A1, PGM5, WNT16, HCFC1R1, CARMIL3, PLPPR3, HTRA1, PTPRB, TMEM44, FUCA2, MS4A7, LGI2, TMEM178A, ABCC9, OTOR, SCARA5, PDK1, ACP5, SEMA3B, IL18, YPEL1, STAB1, CPXM1, SLC39A12, GFRA2, RNF112, PTPN20, NOX4, OLFML1, FAP, PODN, SIGLEC1, HK3, MME, C1QC, HPGDS, SMPDL3A, APOD, RBPJL, ENTPD2, FXYD1, GSTT1, B2M, PLTP, KLHL24, FMO5, TREM2, KCNB1, PDZRN4, COLQ, CYB561, BACE2, FREM1, ABI3BP, TNMD, GLT8D2, OPLAH, TMEM86A, CYBRD1, GBP6, ENTPD3, ACE, SFRP2, TSPAN8, ACOT1, PDGFRL, C1QTNF3, DIPK1C, ANKRD35, RSPO2, KCNE5, KCNT1, FKBP7, EFNB3, NRGN, CALN1, COL15A1, COL9A3, COL26A1, SELENBP1, SCUBE2, MEGF10, TLCD4, ITGBL1, CCL8, MACROD1, BMP15, AGT, TINAG, CBLN2, GPR146, KCNJ8, CXCL12, CPB1, FMO4, PAMR1, CAMK1G, CST3, TMIGD3, COL9A2, KLF14, ARFGEF3, ADGRE1, SLC16A14, GPX3, SERPIND1, CYS1, HMGCS2, ATP8A1, CRABP1
Column: ART-75-2148-s005.xlsx-Venn_Diagram_Lists-Unnamed_36

Genes (128): C2CD4A, HEBP1, DEPTOR, HSPB2, SLC36A2, ADRA1A, PCDHB11, NETO2, MMP27, DOK2, PDGFD, CNTFR, LGI4, EXOC3L4, PTX4, CLEC3B, TIMP4, RGSL1, DCHS2, RAB27A, NECAB2, LIMCH1, PINK1, LRRC4, IBSP, PRRG3, COX4I2, APBA2, LVRN, GXYLT2, ANGPT2, LRRN3, ANGPTL4, CDH4, RAMP1, FNDC5, MPST, PLVAP, IL17D, UNC93A, ADRA2C, CAPN3, CNPY2, PRTN3, POPDC3, HDAC11, CCDC17, RTN2, SOHLH2, PTPRR, FBLN7, EDNRB, KCNQ4, PRKN, FHIT, PF4, NTNG1, EPHX2, TLL1, CDH26, SFRP4, SYT9, BGLAP, B3GAT1, CLSTN2, HEYL, COMP, ARHGAP20, GARIN5A, NRXN1, BDH2, SLITRK1, CDH19, TAFA2, COL13A1, HOXA2, KRT222, TSPAN32, TMEM202, ACP3, TCN2, ISLR2, STAB2, C1QTNF2, SPEF2, NPTX1, ALDH1A2, ALOXE3, PTGDS, NR3C2, FLYWCH2, TAFA5, GSTO2, FAM167A, GFRA1, ADD2, SLC47A1, POU6F1, LRRTM1, CACNB4, NPL, SPACA1, TSPAN7, ARHGEF37, ALDH3A1, MNMIP1, OIT3, CARD14, LY6H, TMEM42, VKORC1, MAL2, SPTBN5, DIO2, CLEC4D, MAOB, TSACC, ELN, KY, HOXD9, AKNAD1, SUGCT, PROKR1, C8G, BCKDHA, FBXO40, WSCD2, SH3BGR
Column: ART-75-2148-s005.xlsx-Venn_Diagram_Lists-Unnamed_38

Genes (270): CDSN, TRIM36, CAV1, POP1, RBM38, CXCL1, SELP, CXCL2, NDST3, SACS, NRCAM, KCNK12, SERPINB2, CCN2, EREG, THSD4, ONECUT2, FILIP1L, PLXNC1, CRIM1, ABHD15, PEG10, NQO1, SHANK2, DIAPH3, PRG4, TMTC2, EDN1, MYH3, SYT14, CFAP69, CDC20, PLAUR, PIDD1, MYO18B, SMAD9, GJA4, ORC1, INKA2, GRIN3A, GJB4, INHBA, FAM181B, CASP14, SLC9A2, DYNAP, LAMB3, IL20RA, FOXM1, LAMC3, ADGRG1, CTNND2, PRR11, LRRC4C, BAALC, LEPR, ADAT1, FOSL1, CXCR6, PCP4L1, PTPRN, WNT4, SLCO5A1, HEY1, ACSBG1, CENPF, EVA1A, PANX3, WNT2, INHBB, AVIL, TNN, MZB1, RET, HERC3, CYP26B1, RTN4RL1, TNK2, KCNS3, GIMAP4, PPP1R16B, ESD, AURKA, ARHGAP11A, NOG, DYRK3, ANLN, CAVIN2, KCNF1, DNER, IL31RA, SFN, RGS16, DNMT3L, CD79A, KIF18B, LGR6, ESPL1, EOMES, NDC1, ALDH1A3, UNC5B, ITGB6, PTX3, GDF15, RGS17, HHIP, DDIAS, DUSP1, RBFOX1, SERPINE1, CD2, ANO1, SOX7, HEY2, LURAP1L, LRATD1, EFNA3, SBSN, DRAXIN, MAFF, RASSF6, CEP55, COCH, SMAD6, SEMA4F, LHFPL4, DLK2, STC1, CYP1A1, FGFR3, JUNB, SP7, PKP1, EME1, SULT4A1, NTF3, CLSPN, FMN2, PLA2G4F, CNN1, CHST1, CHRNA1, PXYLP1, RASL11A, CIT, IL19, OLFM2, DUSP9, CHST8, LEF1, STEAP1, BMPR1B, RGS4, CHN1, NPNT, PTGS2, RASGRP3, PRR9, POLR3G, GABRG3, LRP2, PRC1, CD79B, FIBCD1, WNT11, GRPR, AHRR, PARM1, SLC13A5, HOXC13, S100A3, HBEGF, SLCO2A1, IL22, TCF7, GDNF, KCNK10, NAV2, PTCH1, ELOVL7, PFAS, RRM2, NGF, PPBP, DUSP14, VGF, ATP2B4, AUNIP, PNMA2, IL33R, IL1B, RND1, MYBL2, TNFRSF11B, TIMP1, CCBE1, RAB39B, SMAD7, HMGA1, ERRFI1, CCN1, POLQ, E2F7, KCNH1, SSTR2, CXCL5, CDH6, SLC6A15, ANKK1, MUC13, NOTUM, DUSP2, EGR4, TSLP, PRSS22, TUBA8, GTSE1, RIPK2, CDH22, ABLIM3, GLI1, ADRB3, FGD3, SLCO4A1, IER3, SLC4A8, GJB3, FABP7, RAPH1, MYBL1, ASIC3, OLR1, MICALL1, PHLDA1, SMPD3, UBE2C, IKZF2, TIMP3, KCNG1, COLEC10, ATOH8, CRLF1, COBLL1, PCOLCE2, CTSW, ASPRV1, GREM2, CCNF, CNGB1, MFAP3L, AREG, SLC6A17, ANGPTL2, ROBO3, MYOCD, RARRES1, SYT13, DUSP8, CD44, ENPP1, PCDH20, RCC1, GRIK3, NRIP3, IL11, GZMM, DLX2, HMGA2, CD19
Column: ART-75-2148-s005.xlsx-Venn_Diagram_Lists-Unnamed_40

Genes (45): TNNT1, TNNT3, KCTD14, RTN4RL2, PTGFR, TMEM35A, PNMA8B, APLN, PLEKHG4, HOXD9, ACTC1, BMX, MGST1, HP, EMB, PI16, ATP1B2, MYH8, PRR16, RIPOR3, MAOB, HOXA1, MFAP5, ROR1, PDE11A, AVPR1A, TBX4, ADGRD1, NNMT, FOXRED2, BMP3, LHX8, COL24A1, EFEMP1, TMEM26, FZD4, NDNF, COL23A1, MYBPC1, ZFP14, EFCAB7, PPP1R3C, OPCML, PDGFRA, PLAC8
Column: ART-75-2148-s005.xlsx-Venn_Diagram_Lists-Unnamed_44

Genes (200): LPL, MMP9, LDB2, ALDOC, NID2, XPNPEP2, HPGD, CLU, PENK, ANGPT1, GBP7, STAT1, DLG2, NARF, COL26A1, MEGF10, ABCC9, CYP7B1, FZD9, BMP2, ABCA9, PTGDR, TMEM252, SLC7A2, MME, CMYA5, C1QTNF3, P2RX6, MATN2, CMPK2, COXFA4L2, GALNT9, TMEM44, TIPE3, MAB21L2, TRIM21, ART3, TEK, ZBP1, C2, CHODL, SEMA3D, SEMA5A, ALDH1L1, PCSK9, TSPAN8, F13A1, CTNNA2, OGN, RASSF4, REPS2, COL3A1, FBLN1, CP, CHRDL1, CFH, GGT5, ACE, MST1R, PPARGC1A, IRX1, SLPI, SLC27A6, PARP10, NTRK2, POSTN, NPAS2, SLC1A3, RBPJL, SLC16A2, ACSS3, EMID1, ENTPD2, KERA, APOE, MFAP2, GASK1A, STEAP4, LGI2, ATP12A, BMP15, MDK, BEND5, DPT, FNDC1, RASL11B, ITM2A, SELENOP, CAMK4, PGM5, GULP1, NCAM2, PLSCR2, TMEM178A, KCP, RAB3IL1, G0S2, CLEC11A, ENPEP, MMP3, C3, SFRP1, PTGER3, FBN2, SPARCL1, GPX3, GAS7, FXYD1, FMO1, MATN4, IFITM1, TRIM25, MAFB, SHISA3, MUSK, OLFML3, TENM4, AGTR1, CAPN6, MMP13, ENTPD3, COL14A1, ITGBL1, MEGF6, C1QTNF7, GDF10, RSAD2, OSR2, OTOR, OLFML1, SERPING1, EGFL6, NMI, PCSK5, RNF144A, LGR5, ABI3BP, VSTM2A, WNT16, TOR3A, KLF15, HTRA3, MEOX2, RSPO3, FHOD3, CHL1, TMTC1, SHANK1, AGTR2, KCNE4, CDKN1C, GSTT1, NREP, CCDC3, SYNM, ITIH5, ANGPTL1, C4B, PARP14, AGRN, NFASC, NUGGC, DHX58, CPZ, CLEC14A, CXCL12, PPP1R3B, EEPD1, SCARA5, GRIK1, KCNJ8, SESN3, LBP, PI15, CPXM1, CPXM2, IGFBP3, UBA7, BMF, SEPTIN4, OPLAH, ADAMTS15, AOC3, SCN7A, FXYD6, COL9A2, YPEL1, ADAMTS2, COL28A1, SLC9A9, EPYC, SUSD2, MYLK, SHISA2, MAMSTR, SP100, SCG2, ACOT1, FAM43A, TM7SF2
Column: ART-75-2148-s005.xlsx-Venn_Diagram_Lists-Unnamed_46

Genes (544): CD163, COL15A1, KCNK13, CRABP1, EXOC3L2, GAS6, HSD11B1, NOX4, ISG20, CADPS2, DTX3L, GBP2, CDH8, CTSK, KCNJ2, BHLHE41, RXRG, PLA2G3, THRSP, GBP3, MEST, GBGT1, AGT, KNG1, GPR146, PTN, FGF21, GRINA, SFRP2, LGI3, SELENBP1, MX1, VSTM4, CYBB, ENHO, CYB5R2, ERAP1, CHRM2, IFI44, LUM, CD93, ALOX5, ARL11, FABP5, MTUS1, GALNT15, SIGLEC1, PDE9A, MYLIP, DPYD, NAPRT, DPP7, CALML4, SBSPON, IL17RD, HMGCS1, THBS2, CLEC4E, PLS1, PLSCR4, FGFR4, PPFIBP2, HMGCS2, EVPL, GBP5, ACKR4, TNR, LZTS1, PARP9, FUCA2, UCMA, CD180, ATP8A1, MYO5C, NRBP2, TMIGD3, CAMK1G, PMP22, MYO7A, BNIP3, REC8, CX3CR1, RSPO2, KLF14, PYROXD2, KCNB1, RIN2, HVCN1, ITGA2, LMTK1, ITGB3, IFIT1, CST3, FGF14, RTP4, PGAM2, PDGFRL, AQP2, PARP12, SORBS2, DNAH1, CCPG1, ISG15, IFITM10, ATP6V0D2, CTSF, IZUMO4, HR, EPHA5, PRLR, NECAB1, SMOC2, GABRA1, TLCD4, PTPRB, SP110, PDZRN4, LGALS3BP, SLCO2B1, SLC35F1, IGFBP4, RALYL, AQP1, SMPDL3A, GPHA2, TBXAS1, DMP1, CHADL, LHFPL1, LNX1, WDR27, BST2, PLA2G5, MACROD1, IFIT2, PER3, GADD45A, PSMB8, ADGRE1, FREM1, ITGA8, CCDC85A, PDLIM2, TMEM204, RAPSN, TACR1, DIPK1C, LIX1, CCR5, PCDHB4, ACCS, LMO4, DCN, ARRDC2, YPEL2, KIF19, NAMPT, PSMB10, PRSS35, TCP11L2, DMPK, PCED1B, INSIG1, CPQ, FMO4, PCDHB8, ISLR, TMEM86A, C5AR2, SLC16A4, RARRES2, SLC11A1, GLT8D2, ZC3HAV1, OASL, KIF9, LY6E, KCNE5, FCGR2B, SRPX, SERPIND1, P2RY13, MANSC1, MLANA, TREM2, PCDHB5, PODXL2, PORCN, OMD, ACP5, FBXL22, COL8A2, AOAH, GSTT2, ADAMTS17, COL9A3, PCDHB9, FBXO36, ABCC6, GPR88, ADAMTS18, ALDH1A1, PYGM, GUCA1A, PIK3CG, PVALB, CD38, CPN2, KANK4, ECSCR, BACE2, CALHM6, IFIH1, ENPP2, CLEC1A, PLAC1, SYNGR1, SPATS2L, ITGA10, CDHR3, APOBEC1, KCNS1, RIGI, COL25A1, CNGB3, ZKSCAN4, AMIGO2, TLR2, UBE2L6, PAQR6, CDK15, SLC2A4, APOL6, ADGRL3, MORC1, KIF13B, CILP2, MS4A14, APOD, ASPN, IRF9, TMEM229B, ADAM33, PCDHGA6, EPHA3, SCML4, IGF1, CYBRD1, STAT2, SMARCA1, MS4A4A, GRN, RNASEL, CTSO, ARFGEF3, RETREG1, GFRA2, CHN2, NAGA, CHRD, KCNG4, TNMD, EIF2AK2, YPEL3, GAMT, GALR2, NFE2, ADAR, CD68, FRMPD1, TRIL, CXCL10, SSC5D, IL18, SLC16A9, SMIM1, USP18, TMEM191C, IRGM, NCALD, CRISPLD1, CREB3L3, CNTN3, ROBO2, SLC6A2, B2M, DBP, LGALS9, TAP1, HPGDS, ADAMTS8, OLFM3, DCST2, MRC1, PTPN20, PCDHB7, ITM2B, SERPINB9, HSF4, AGMO, FMO5, EPM2A, A4GALT, BFSP1, RTL3, NLRC5, PODN, DCLK3, GPR84, ANO4, CYB561, CAMSAP3, ASPG, ADAMTS16, MXRA8, AASS, RAPGEF5, CARMIL3, ENPP5, PIK3AP1, OAS3, SYNGR4, PDK1, C1QB, IL18BP, GNA14, C1QA, DAPK2, CNTNAP2, MFAP4, TLR7, SLC25A23, HMCN1, METTL27, XAF1, FMO3, PYCR1, TCEA3, KLHL24, MISP, MS4A7, SLAMF9, SLC39A12, IGFALS, CBLN2, SLC5A7, VSNL1, C1QTNF4, THSD7B, GRIN1, ANKRD35, CILP, MPEG1, PHACTR1, CHRNA7, HTRA1, PDE7B, TGM5, WFIKKN2, NRGN, PCBD1, KISS1R, APPL2, BSN, TMEM106A, C1QTNF1, STARD4, TMCO4, CREBRF, P2RX2, ADH1A, ADHFE1, SLC25A35, OAS2, TINAG, PDE1C, TOX, GRM7, ITGB4, HCFC1R1, SCRN1, MSMO1, CXCL9, IFITM3, DNM3, TEX12, P2RX5, PYCARD, ARSG, NELL1, HACL1, SPOCK2, PALMD, EFNB3, UTP14C, P2RY12, MOCOS, PIWIL4, PROM1, MIA, KCNT1, MYO1E, CERKL, CD34, CLDN2, PDLIM3, FCGR1A, RFLNB, BMP4, CD200, SMPDL3B, IFIT3, GPRC5C, LPIN1, FAM180A, PNCK, WFDC1, SPHK1, SEMA3B, RBP1, PLXDC1, SAMD9L, SCUBE2, SGSM2, PPEF1, SLC67A1, PCDHA9, COLQ, HK3, PLIN4, GPRASP2, FKBP7, PAMR1, PLPPR3, MYH15, ZFR2, DDX60, ALDH3B1, XKR4, CLDN1, TRIM5, TFR2, CPB1, FABP3, RASGRF1, FAP, OOEP, SPRN, MAMDC2, GPR34, ACOD1, LY9, IL33, HFE, HLF, GAL3ST1, CIART, TLR3, ADAM23, PHYH, LMCD1, TRIM63, COL1A2, NAGLU, KLHL13, TAPBP, FCGRT, CYS1, RAD51AP2, APOF, SPON1, CASP12, TNFSF10, SLC16A14, CCDC42, MLKL, TMEM205, PLD5, STAB1, CLXN, PDP1, CAMK2A, SORL1, PTCHD1, RNF213, HOGA1, C1QC, CRABP2, CLEC6A, SLC40A1, CMBL, TULP1, ENTPD1, MGP, GSC, TRIM29, COL16A1, BTK, FGF1, CSAD, ABAT, GBP6, TTC22, C3AR1, IRF7, TPMT, SLC26A7, EPHB1, DOC2B, PLB1, SLFN5, HERC6, PLEKHA4, COL11A1, CYGB, GPM6B, IP6K3, VIP, WFDC2, FDFT1, PLTP, CCL8, PLEKHA6, CD33, KRT15, PHYHIP, HOPX, TLR8, IFI35, KLF11, HID1, ECM2, ASPA, WFDC12, RNF112, NALCN, EDAR, DDO, VWA3B, CALN1, LRRN4CL, CD84, CARTPT, NEGR1
Column: ART-75-2148-s005.xlsx-Venn_Diagram_Lists-Unnamed_48

Paper: PMC10952620 (part 2 of 4)
